Paper: PMC4491885
Source: Rummagene, which extracts columns of genes from supplementary tables. Genes are given as human symbols even where the study used another organism, and not in the table's order.

Column: 13148_2015_Article_98.nxml--Gene_symbol
Caption: Initially, X chromosome methylated DNA immunoprecipitation (MeDIP) arrays were performed on cell subsets from **1**  Differentially methylated genes between PBC patients (n = 10) and controls (n = 10) in CD4+ T cells, CD8+ T cells, and CD14+ cells from MeDIP arrayCD4+ T cellsSHROOM2ATP6AP2CXCR3KIAA1210RAP2CHTATSF1SRPK3IDH3GSH3KBP1PHEXUSP9XEBPPQBP1KDM5CIL13RA1UBE2ACUL4BDCAF12L1GPC4FAM50ACD8+ T cellsMAGEB2PIN4GPR143CHST7NDUFB11RBM10ZXDBDOCK11RNF113AAIFM1MPP1FUNDC2RAB39BCD14+ cellsSYAP1DYNLT3CASKGPR173CITED1GPRASP1RNF128NSDHLSSR4KAL1USP11PIM2PCDH11XIL1RAPL2PSMD10ATG4A
Genes (49): IL13RA1, DYNLT3, SYAP1, SH3KBP1, KIAA1210, MAGEB2, ANOS1, KDM5C, SSR4, CASK, RAP2C, NDUFB11, GPRASP1, CITED1, FAM50A, NSDHL, PQBP1, RNF113A, ATP6AP2, USP11, IL1RAPL2, MPP1, PSMD10, ATG4A, DCAF12L1, HTATSF1, AIFM1, RAB39B, GPC4, SRPK3, DOCK11, IDH3G, UBE2A, FUNDC2, RNF128, CHST7, PIN4, GPR173, GPR143, CUL4B, PCDH11X, SHROOM2, CXCR3, RBM10, ZXDB, USP9X, EBP, PHEX, PIM2
